Paper: PMC10883068
Gene lists read by software from the paper's tables and supplementary files (Rummagene). Names were converted to human gene symbols, whatever the organism studied; row order is not kept.

Column: fnint-17-1275794.nxml-Table_2-Unnamed_0
Genes (10): APTX, SACS, RFC1, MRE11, POLG, FXN, SPG7, NPC1, SETX, TTPA
